Gene lists read by software from the paper's tables and supplementary files (Rummagene). Names were converted to human gene symbols, whatever the organism studied; row order is not kept.

Genes (51): ACVR1B, ACVR2A, AJUBA, AKT1, ALK, APC, AR, ARHGAP35, ARID1A, ARID1B, ARID2, ARID5B, ASXL1, ATM, ATR, ATRX, AXIN1, AXIN2, B2M, B4GALT3, BAP1, BCL2, BCOR, BRAF, BRCA1, BRCA2, CARD11, CASP8, CBFB, CBL, CCND1, CDC73, CDH1, CDK12, CDKN1A, CDKN1B, CDKN2A, CDKN2C, CEBPA, CHEK2, CIC, CREBBP, CRLF2, CSF1R, CTCF, CTNNB1, CYLD, DAXX, DNMT1, DNMT3A, EGFR
Column: srep08542-s1.doc-0-ABL1
Caption: Supplementary InformationSupplementary Information

Genes (51): AMER1, EIF4A2, ELF3, EP300, EPHA3, EPHB6, EPPK1, ERBB2, ERBB4, ERCC2, EZH2, FBXW7, FGFR2, FGFR3, FLT3, FOXA1, FOXA2, FOXL2, FUBP1, GATA1, GATA2, GATA3, GNA11, GNAQ, GNAS, H1-2, H2BC5, H3-3A, H3-5, H3C2, HGF, HNF1A, HRAS, IDH1, IDH2, JAK1, JAK2, JAK3, KDM5C, KDM6A, KEAP1, KIT, KLF4, KRAS, LIFR, LRRK2, MAP2K1, MAP2K4, MAP3K1, MAPK8IP1, MECOM
Column: srep08542-s1.doc-0-EGR3
Caption: Supplementary InformationSupplementary Information

Genes (49): KMT2C, MEN1, MET, MLH1, MPL, MSH2, MSH6, MTOR, MYD88, NAV3, NCOR1, NF1, NF2, NFE2L2, NFE2L3, NOTCH1, NOTCH2, NPM1, NRAS, NSD1, PAX5, PBRM1, PCBP1, PDGFRA, PHF6, PIK3CA, PIK3CG, PIK3R1, POLQ, PPP2R1A, PRDM1, PRX, PTCH1, PTEN, PTPN11, RAD21, RB1, RET, RNF43, RPL22, RPL5, RUNX1, SETBP1, SETD2, SF3B1, SIN3A, SMAD2, SMAD4, SMARCA4
Column: srep08542-s1.doc-0-MED12
Caption: Supplementary InformationSupplementary Information

Genes (52): ARAF, AXL, BARD1, BCORL1, BLM, BRIP1, DDR2, DOT1L, EMSY, ERG, FANCA, FANCC, FANCD2, FANCE, FANCF, FANCG, IL7R, IRF4, JUN, KAT6A, KDM5A, KLHL6, MEF2B, SMC1A, SMC3, SMO, SOCS1, SOX17, SOX9, SPOP, SRSF2, STAG2, STK11, TAF1, TBL1XR1, TBX3, TENT5C, TET2, TGFBR2, TLR4, TNFAIP3, TP53, TRAF7, TSC1, TSHR, TSHZ2, TSHZ3, U2AF1, USP9X, VEZF1, VHL, WT1
Column: srep08542-s1.doc-0-SMARCB1
Caption: Supplementary InformationSupplementary Information

Genes (52): AURKA, BTK, CCN6, CCND1, CCNE1, CD79A, CD79B, CDK4, CDK6, CDKN2B, CDKN2C, E2F3, FGF10, FGF14, FGF19, FGF23, FGF3, FGF4, FGF6, FGFR1, GID4, GNA13, GSK3B, IKZF1, KDR, LMO1, MAP2K4, MDM2, MDM4, MUTYH, MYC, MYCL, MYCN, NCOA3, NFKBIA, NKX2-1, NTRK2, NUP93, PALB2, PDK1, PIK3R2, RAD50, RAD51, SKP2, SPEN, STAT4, SUFU, TNFRSF14, TSC2, XPO1, ZNF217, ZNF703
Column: srep08542-s1.doc-0-FANCL
Caption: Supplementary InformationSupplementary Information

Paper: PMC4339807
